Paper: PMC4687289
Source: Rummagene, which extracts columns of genes from supplementary tables. Genes are given as human symbols even where the study used another organism, and not in the table's order.

Column: 12920_2015_159_MOESM2_ESM.xlsx-lncRNAs_list-overlap
Genes (156): ABCG1, ABCG2, ABL2, ACACA, ADGRG6, AK4, ANXA8L1, ARHGAP5, ARID5B, ARL13A, ARL5B, B3GALT5, BAG1, BCL2L15, BMP2K, BRI3BP, BZW2, C4BPA, CALD1, CAPN1, CARS1, CCDC18, CENPS-CORT, CES2, CFAP44, CKMT1B, CLGN, CLIC3, CLK1, CNST, COL4A4, CPS1, CREB3L2, CSF2RA, CYP11A1, CYP3A5, DAAM1, DAB2, DCBLD2, DCP2, DDI2, DDX21, DGKE, DHCR24, DTX4, DUSP4, DUSP9, EGFR, EIF1, ETV4, EYA4, FAM114A1, FAM185A, FAM25C, FAT1, FBLN7, FGF2, FNIP2, FOXN1, FOXO3, G6PC3, G6PD, GADD45B, GALNT2, GLIS3, GPATCH2, GRAMD1B, GSTM4, GTF2I, GYS1, HDAC9, HES1, HEXB, ICAM1, IFI16, IL33R, IL6ST, INHBA, ITGB8, KBTBD4, KLF10, KLF6, LIMA1, LMO1, LRP1, MAGED2, MAP7, MCL1, MIMS2, MLF2, MMAB, MMP1, MPZL3, MTHFD2, MYO1E, NDRG3, NEDD4L, NFKBIB, NHS, NPTX1, NR1D1, P2RX4, PALLD, PANK3, PDE1A, PDE2A, PDE3A, PFKFB3, PIEZO2, PIGA, PLIN2, PMAIP1, PON2, POU5F2, PPP2R2D, PRG4, PSCA, PTPN12, PTPRS, RAB18, RAB29, RMND5A, RPF2, RUMY4, SAT1, SCNM1, SDIM1, SERPINE1, SGTB, SLC29A3, SLC2A3, SLC38A1, SLC3A2, SLC48A1, SLCO1B3, SLF1, SLX1A, SMG1, SMIM13, SORCS2, SRGAP1, ST3GAL1, TBC1D15, TCEA2, TCEA3, TFPI, TMEM139, TNFAIP3, TNFRSF10B, TP53BP1, TRANK1, TSKU, UPK3B, VCP, VEGFA, ZNF107

Column: 12920_2015_159_MOESM2_ESM.xlsx-lncRNAs_list-antisense
Genes (39): ANKDD1A, ANXA2R, BMX, BOC, CCDC91, CSGALNACT1, DLGAP1, GAS6, GRIK1, GTF2IRD2B, IKBKG, JRK, KCNAB1, MCC, MKLN1, MVK, NECAP1, PAQR3, PDK2, PSAPL1, PSD3, PTP4A1, RAPGEF3, RCC1L, RHOBTB2, RPL26L1, RSKR, SLC38A2, STRC, SV2C, TM4SF1, TMEM229B, TMOD4, TPR, TRABD2B, TRAPPC13, USP24, ZFPM2, ZSCAN25

Column: 12920_2015_159_MOESM2_ESM.xlsx-mRNA_list-Gene_Symbol
Genes (442): ABL2, ACACA, ACACB, ACOX1, ACSL1, ACSM3, ADGRG6, ADM, AKIRIN2, AKR1C3, AKR1C4, ALDH3B1, ALDH7A1, ALOXE3, ALPG, ALPI, ALPP, ANKRD1, ANO6, ANTXR2, ANXA6, ANXA8L1, ANXA9, AOX1, APOBEC3C, AQP3, AREG, ARHGAP29, ARHGAP42, ARHGEF28, ARID5B, ARL5B, ARL8B, ARRB1, ARRDC4, ASNS, ATP13A3, ATP2B4, ATP6V1B2, ATP6V1C1, ATP6V1D, BCKDHB, BCL2L15, BCO2, BEST1, BIRC3, BMP2K, BNIP3, BST2, BTBD3, BTG1, BTN3A1, BTN3A3, BZW2, C11orf86, C5AR2, CAMK2N1, CARS1, CASTOR2, CAT, CCDC34, CCDC50, CD22, CD46, CDCP1, CES2, CETN2, CHAC1, CHD4, CHIC2, CHMP2A, CIMAP1C, CKMT1A, CKMT1B, CLCN7, CLDN1, CLK1, CMBL, COPG2, CPLANE1, CPS1, CREB3L2, CREB3L3, CREBRF, CRY1, CSF1, CSF2RA, CSGALNACT2, CTNS, CTSS, CWC22, CXCL8, CYLD, CYP11A1, CYP3A5, DAAM1, DAB2, DCBLD2, DCN, DDIT3, DDX21, DGKA, DGKE, DHCR24, DHCR7, DNAJA1, DRAM1, DTX4, DUSP5, DUSP6, DZIP3, EDN1, EEF2K, EEIG2, EFEMP1, EGFR, EIF1B, EIF5A2, ELK3, EMP2, ENO2, ENOPH1, EPB41L4A, EPHA2, EREG, ERG28, ERN1, ERRFI1, ETS1, ETV5, F3, FA2H, FAM111B, FAM135A, FASN, FAT1, FBN1, FDFT1, FGF2, FICD, FMNL2, FNIP1, FNIP2, FOSL1, FOXN1, FRK, FRMD6, FXYD3, G6PC3, G6PD, GADD45A, GADD45B, GALM, GAS2L3, GATA6, GDF15, GFPT1, GK, GLP2R, GLS, GNPDA1, GPR137B, GPRIN3, GSTM4, GTF2I, GTPBP2, H1-0, H3-3B, HEATR5A, HEXIM1, HHIPL2, HIVEP2, HK2, HKDC1, HLA-DMA, HMGCS1, HNMT, HSBP1L1, HSD17B7, HSPA8, HSPB1, HSPB8, HSPBAP1, HSPG2, HYAL1, ICAM1, ID3, IDH2, IER3, IFI16, IFI6, IFRD1, IFT122, IGFBP1, IGFBP3, IL18, IL1A, IL24, IL2RG, IL33R, IL6R, IL6ST, INTS3, IPMK, IRAK2, IRS2, ITGA5, JMJD1C, JUN, KCNH5, KDELR3, KDM3A, KDM6B, KDM7A, KDSR, KIAA0825, KIF20A, KLF10, KLF6, KLF7, KLHL15, KLHL24, KPNA4, KPNA7, KRT17, KRT18, KRT8, LGR4, LIMA1, LPCAT3, LRP1, LTBP1, LUM, LURAP1L, LXN, LY6K, MAGED2, MAOB, MAP1LC3B, MAP1LC3B2, MAP2K6, MAP3K2, MAP7, MARCHF1, MCL1, MCTP1, ME1, MED13L, MMP1, MOSPD1, MSN, MUC13, MUC16, MXD1, MYC, MYEOV, MYLK3, MYO5C, NAGA, NAMPT, NAV2, NAV3, NCCRP1, NDRG1, NDRG3, NDUFB10, NDUFS5, NEDD4L, NEMP1, NEU1, NIPSNAP1, NME7, NPC1, NPR1, NR1D1, NR1D2, NRG4, NRP1, NT5DC2, NT5E, OAS1, ODC1, OGFRL1, OLFML1, OPN3, ORC1, OSTM1, PAK1IP1, PALMD, PCDHB8, PDE1A, PDE3A, PDE4D, PDE8B, PDZK1, PEA15, PEG10, PFKFB2, PGD, PHGDH, PHLDA1, PIEZO2, PIK3C2B, PIR, PLA2R1, PLEKHM2, PLIN2, PLRG1, PMAIP1, POF1B, POLH, PON2, PPL, PPP1R15A, PRG4, PRKAB2, PRMT7, PSAT1, PSCA, PSG4, PSMB6, PTGS1, PTPDC1, PUS7L, PYGL, PYROXD1, RAB21, RAB29, RB1CC1, RBP4, REEP6, RESF1, RHOU, RHOV, RIMOC1, RIOK3, RIT1, RLF, RND3, RNF182, RNMT, ROBO1, RPF2, RRAGC, RUMY4, RYBP, S100A4, SAMD4A, SAMD9L, SAT1, SCARA3, SCCPDH, SDC4, SDCBP, SDIM1, SEC24D, SELENBP1, SEMA3B, SEMA6D, SEPTIN6, SERPINB5, SERPINE1, SERPINE2, SERTAD2, SESN2, SGTB, SH3BGRL, SIAE, SIRT1, SLC12A3, SLC1A5, SLC22A15, SLC25A35, SLC29A3, SLC2A3, SLC38A1, SLC44A2, SLC51B, SLC7A1, SLC7A11, SLCO1B3, SLF1, SMIM13, SNAPC1, SOD2, SPINK1, SPINK13, SPINK5, SPRED1, SPRED2, SPRING1, SPTLC3, SPX, SREBF1, SRI, ST6GALNAC4, ST8SIA4, STC1, STC2, STEAP4, STX11, STX3, SVEP1, TAF4B, TANGO6, TCEA1, TCP11L2, TES, TM4SF19, TM7SF2, TMEM14A, TMEM154, TMEM38B, TMT1B, TNFAIP3, TNFRSF12A, TRIM25, TRIM31, TSPAN13, TSTD1, TXNIP, UBLCP1, UCP2, UGCG, ULBP1, UPP1, USP31, VEGFA, VEZF1, VWA5A, WASHC4, WDR45B, WWC3, XPOT, YRDC, ZBTB43, ZC3H12C, ZFP36L1, ZMYM3, ZNF468, ZNF622, ZNF699

Column: 12920_2015_159_MOESM4_ESM.xlsx-Up-regualted_genes-Unnamed_6
Genes (68): AOX1, ASNS, ATP6V1B2, ATP6V1C1, ATP6V1D, BIRC3, BMP2K, BNIP3, CD22, CSF1, CSF2RA, CSGALNACT2, DDIT3, DGKE, DUSP5, DUSP6, EGFR, ENO2, EPAS1, EPHA2, ERN1, ETS1, ETV5, FGF2, GADD45A, GADD45B, GFPT1, GK, GLS, GNPDA1, H3-3B, HK2, HKDC1, ICAM1, IGFBP3, IL1A, IL24, IL2RG, IL6R, IL6ST, IRS2, ITGA5, JMJD1C, JUN, KDSR, MAP3K2, MCL1, MMP1, MYC, NME7, NT5E, ODC1, PFKFB2, PHGDH, PMAIP1, PRKAB2, SAT1, SERPINE1, SESN2, SIRT1, SLC7A1, SOD2, SPRED1, SPRED2, TNFRSF12A, UGCG, UPP1, VEGFA

Column: 12920_2015_159_MOESM4_ESM.xlsx-Down-regulated_genes-Unnamed_6
Genes (46): ACACA, ACACB, ACOX1, ACSL1, ACSM3, AKR1C3, AKR1C4, ALDH3B1, ALDH7A1, ALPG, ALPI, ALPP, ARRB1, BCKDHB, CKMT1A, CKMT1B, CPS1, CYP3A5, DGKA, DHCR24, DHCR7, FASN, G6PD, GALM, GSTM4, HNMT, HSD17B7, HYAL1, IDH2, MAOB, ME1, NDUFB10, NDUFS5, PDE1A, PDE3A, PDE4D, PDE8B, PGD, PIK3C2B, PON2, PTGS1, PYGL, SPTLC3, SREBF1, ST6GALNAC4, TM7SF2
